Paper: PMC12858409
Gene lists read by software from the paper's tables and supplementary files (Rummagene). Names were converted to human gene symbols, whatever the organism studied; row order is not kept.

Column: 43018_2025_1072_MOESM2_ESM.xlsx-Supplemental_Table_4-Unnamed_1
Genes (9): CD160, CTLA4, KLRG1, KLRK1, LAG3, PDCD1, TIGIT, TOX, ZEB2

Column: 43018_2025_1072_MOESM2_ESM.xlsx-Supplemental_Table_4-Unnamed_2
Genes (19): EIF2AK2, IFI27, IFI35, IFI44, IFI44L, IFI6, IFIT1, IFIT3, IRF7, ISG15, ISG20, LY6E, MX1, MX2, OAS1, OAS2, OAS3, STAT1, XAF1

Column: 43018_2025_1072_MOESM2_ESM.xlsx-Supplemental_Table_4-Unnamed_3
Genes (25): CAPN2, CST3, CST7, CSTB, CTSA, CTSB, CTSC, CTSD, CTSH, CTSW, GNLY, GZMA, GZMB, GZMH, GZMK, GZMM, IFNG, LAMP1, LAMP3, PLEK, PRF1, SERPINB1, SERPINB6, SERPINB9, TNF

Column: 43018_2025_1072_MOESM2_ESM.xlsx-Supplemental_Table_4-Unnamed_4
Genes (13): ACTN1, BTG1, BTG2, CCR7, FOXO1, FOXP1, IL7R, KLF2, KLF3, LEF1, SELL, TCF7, TOB1

Column: 43018_2025_1072_MOESM2_ESM.xlsx-Supplemental_Table_4-Unnamed_5
Genes (14): BTLA, CD160, CD244, CTLA4, ENTPD1, HAVCR2, LAG3, LAIR1, LAYN, LILRB1, PDCD1, TIGIT, TOX, VSIR

Column: 43018_2025_1072_MOESM2_ESM.xlsx-Supplemental_Table_4-Unnamed_6
Genes (125): ACVR1B, ANG, ANGPT1, ANGPTL4, AREG, AXL, BEX3, BMP2, BMP6, C3, CCL1, CCL13, CCL16, CCL2, CCL20, CCL24, CCL26, CCL3, CCL3L1, CCL4, CCL5, CCL7, CCL8, CD55, CD9, CSF1, CSF2, CSF2RB, CST4, CTNNB1, CTSB, CXCL1, CXCL10, CXCL12, CXCL16, CXCL2, CXCL3, CXCL8, CXCR2, DKK1, EDN1, EGF, EGFR, EREG, ESM1, ETS2, FAS, FGF1, FGF2, FGF7, GDF15, GEM, GMFG, HGF, HMGB1, ICAM1, ICAM3, IGF1, IGFBP1, IGFBP2, IGFBP3, IGFBP4, IGFBP5, IGFBP6, IGFBP7, IL10, IL13, IL15, IL18, IL1A, IL1B, IL2, IL32, IL6, IL6ST, IL7, INHA, IQGAP2, ITGA2, ITPKA, JUN, KITLG, LCP1, MIF, MMP1, MMP10, MMP12, MMP13, MMP14, MMP2, MMP3, MMP9, NAP1L4, NRG1, PAPPA, PECAM1, PGF, PIGF, PLAT, PLAU, PLAUR, PTBP1, PTGER2, PTGES, RPS6KA5, SCAMP4, SELPLG, SEMA3F, SERPINB4, SERPINE1, SERPINE2, SPP1, SPX, TIMP2, TNF, TNFRSF10C, TNFRSF11B, TNFRSF1A, TNFRSF1B, TUBGCP2, VEGFA, VEGFC, VGF, WNT16, WNT2

Column: 43018_2025_1072_MOESM2_ESM.xlsx-Supplemental_Table_4-Unnamed_7
Genes (11): CD52, CD74, HLA-DMA, HLA-DOA, HLA-DPA1, HLA-DPB1, HLA-DQA1, HLA-DQB1, HLA-DRA, HLA-DRB1, HLA-DRB5

Column: 43018_2025_1072_MOESM5_ESM.xlsx-Figure3b-Unnamed_1
Genes (23): B3GAT1, CCR7, CD44, CD69, CD74, FGFBP2, GNLY, GZMH, HLA-DPB1, HLA-DRB1, IFI27, IFI44L, ISG15, KLRG1, LAG3, MX1, PDCD1, PRF1, SELL, TCF7, TIGIT, TOX, ZEB2

Column: 43018_2025_1072_MOESM7_ESM.xlsx-Figure5i-j_1-Figure_5i-j_1_SCENIC_Regulons_Survival_Stats_cutp; 43018_2025_1072_MOESM15_ESM.xlsx-Extended_Data_6_1-Extended_Data_6_1_SCENIC_Regulons_Survival_Stats_cutp
Genes (10): BRCA1, E2F1, E2F8, IRF1, IRF2, IRF7, IRF9, KLF9, METTL13, STAT1

Column: 43018_2025_1072_MOESM7_ESM.xlsx-Figure5i-j_2-Unnamed_3; 43018_2025_1072_MOESM15_ESM.xlsx-Extended_Data_6_2-Unnamed_3
Genes (9): BRCA1, E2F1, E2F8, IRF1, IRF2, IRF7, IRF9, KLF9, STAT1
